Source: Rummagene, which extracts columns of genes from supplementary tables. Genes are given as human symbols even where the study used another organism, and not in the table's order.

Genes (6): USP12, GRIP1, MTMR6, ACER3, CYFIP1, HPRT1
Column: ACEL-17-na-s002.docx-1-Liver
Caption: = 1.5 × 10−2 compared to Surf1 +/+ mice fed a DR diet (Table **S1**)  Click here for additional data file

Genes (6): IFT22, TLNRD1, AP1S3, NSF, CKMT2, GNG2
Column: ACEL-17-na-s002.docx-1-Liver_2
Caption: = 1.5 × 10−2 compared to Surf1 +/+ mice fed a DR diet (Table **S1**)  Click here for additional data file

Genes (6): TOP2B, L3MBTL2, GOLGA2, CBS, HINFP, UBAC1
Column: ACEL-17-na-s002.docx-1-Adipose_2
Caption: = 1.5 × 10−2 compared to Surf1 +/+ mice fed a DR diet (Table **S1**)  Click here for additional data file

Paper: PMC6052393
